Paper: PMC4390194
Gene lists read by software from the paper's tables and supplementary files (Rummagene). Names were converted to human gene symbols, whatever the organism studied; row order is not kept.

Column: pone.0122338.s001.docx-0-mAb
Caption: present on WM tumor cells. The full list of mAbs used is presented in **S1 Data**  Supplementary Materials & Methods.The dataset contains the Supplementary Materials & Methods.(DOCX)  Click here for additional data file
Genes (54): ENTPD1 CD69 CD34 SPN NCAM1 CD101 BTLA ABCB1 IL7R CD19 CD24 CXCR4 TNFRSF4 SELL ABCG2 TNFSF4 FCER2 CR1 CD22 CEACAM8 CD80 MPL CD27 CD5 PROM1 TNFRSF13C ICAM1 CD14 IL3RA CD40LG CD70 PTPRC PDCD1 CD247 THY1 KIT FLT3 SDC1 MS4A1 ANPEP CCR7 TLR9 CD52 KDR TNFRSF8 CD28 NECTIN1 NT5E CD38 MME CD86 ICOS CD40 TNFRSF9
